Paper: PMC11562027
Source: Rummagene, which extracts columns of genes from supplementary tables. Genes are given as human symbols even where the study used another organism, and not in the table's order.

Column: IDRD_31_2424217.nxml-Table_1-Formulation
Genes (7): F7, F9, ATP5PF, F2, F8, F5, F3
